Source: Rummagene, which extracts columns of genes from supplementary tables. Genes are given as human symbols even where the study used another organism, and not in the table's order.

Genes (11): CPPED1 CSMD1 CTSO GUCY1A1 GUCY1B1 LARGE1 PNPLA4 PUDP STS TDO2 VCX
Column: cge0085-0423.nxml--Gene_RefSeq_Accession_Number

Paper: PMC3929543
